Paper: PMC11706105
Source: Rummagene, which extracts columns of genes from supplementary tables. Genes are given as human symbols even where the study used another organism, and not in the table's order.

Column: 12967_2024_Article_6046.nxml-Table_2-Unnamed_0
Genes (5): TFPI CDC45 NOL7 PEX5L GOLGA6L2
